Source: Rummagene, which extracts columns of genes from supplementary tables. Genes are given as human symbols even where the study used another organism, and not in the table's order.

Genes (7): CHN1, HOXA1, KIF21A, PHOX2A, ROBO3, SALL4, TUBB3
Column: v1.xml-Table_1-Gene_s; v1.xml-Table_1-Phenotype

Paper: PMC3524829
